Paper: PMC3766584
Gene lists read by software from the paper's tables and supplementary files (Rummagene). Names were converted to human gene symbols, whatever the organism studied; row order is not kept.

Column: v1.xml-Table_1-Protein_abbreviation
Genes (7): ALPL, DMP1, DSPP, ENPP1, FGF23, MEPE, PHOSPHO1
